Gene lists read by software from the paper's tables and supplementary files (Rummagene). Names were converted to human gene symbols, whatever the organism studied; row order is not kept.

Genes (27): ABCB1, ADRA1A, ADRA2A, ADRB1, BCHE, BCL2, CACNA1H, CES1, CFTR, CHRNA3, CHRNA4, CYP1B1, CYP2D6, CYP3A5, CYP3A7, DRD3, GABRA2, GP1BA, HTR2A, HTR2C, KCNH2, OPRM1, PPARG, PTGS1, SLC6A2, TLR4, TRPV1
Column: 10571_2024_Article_1466.nxml-Table_1-Gene

Genes (35): ABCB1, ADORA1, ADORA2A, ADRA2A, CALM1, CAT, CHRM1, CHRNA3, CHRNA4, CHRNB2, CHRNB4, CNR1, CYP1A2, CYP2D6, CYP3A5, DRD2, EGF, GABRA2, GRIN1, GRIN2B, HTR1B, HTR2A, HTR2C, HTR3A, HTR7, OPRK1, OPRL1, OPRM1, PPARA, PPARG, PTGS1, SCN2A, SLC6A2, SLC6A4, TACR1
Column: 10571_2024_Article_1466.nxml-Table_2-Gene

Paper: PMC11129978
